Paper: PMC10592984
Gene lists read by software from the paper's tables and supplementary files (Rummagene). Names were converted to human gene symbols, whatever the organism studied; row order is not kept.

Column: media-1.xlsx-ST3-Supplementary_Table_3_Results_for_the_49_leading_edge_genes_driving_the_association_between_BMI_germline_PGS_and_TCGA_UCEC_tumor_IL6-JAK-STAT3_pathway_expression
Caption: None of the single gene transcriptomic associations achieved FDR<0.05 after correcting for multiple comparisons (**Supplementary Table 1**)
Genes (49): A2M, ACVR1B, CCL7, CCR1, CD14, CD38, CD44, CNTFR, CSF1, CSF2, CSF2RA, CSF2RB, CSF3R, CXCL1, EBI3, FAS, GRB2, HMOX1, IFNGR1, IL12RB1, IL15RA, IL17RB, IL18R1, IL1B, IL1R1, IL1R2, IL2RA, IL4R, IL6, IL6ST, IRF1, ITGA4, ITGB3, JUN, MYD88, OSMR, PIK3R5, PLA2G2A, PTPN1, PTPN2, SOCS3, STAM2, STAT1, STAT3, TLR2, TNF, TNFRSF12A, TNFRSF1B, TYK2

Column: media-1.xlsx-ST15-Unnamed_1
Caption: None of the single gene transcriptomic associations achieved FDR<0.05 after correcting for multiple comparisons (**Supplementary Table 1**)
Genes (140): ADGRB1, ADORA3, ADSS1, AKAP8, ALCAM, ALOX12B, ANKRD11, AP2A2, ARHGAP23, ASPNAT, ATG2A, BLVRA, BRSK1, CALHM1, CAMTA1, CCDC127, CCDC146, CCDC177, CCDC25, CCT8, CEP85, CES3, CHD9, CHST14, CIPC, CNNM4, CPLX1, CSNK1G2, CSTB, CYB5R4, DAPK2, DDIT3, DDX46, DIP2C, DYNLT2B, E4F1, EPHB3, EPS15, ERI3, EVX2, F11R, FABP5, FAM20C, FRMD1, GAL3ST1, GAL3ST2, GAREM1, GFM1, GIPR, GLI2, GLI3, GPSM1, GPX2, HERC2, HMG20A, HOXA3, HPS3, IL20RA, INPP5A, ITGB7, ITM2B, KIF22, KIF3C, KLHL35, KPNA3, LAMA1, LMF1, LMTK1, LPCAT1, LRP5, MARCKSL1, METAP1, METTL14, MORN1, MPHOSPH6, MRPS24, NANOS3, NHLRC4, NUDT17, NUP214, PADI1, PEAK3, PI4K2B, PIP4K2A, PLA2G2E, PLXNA4, PPM1F, PRKCE, PTPN1, PXDN, RAB40AL, RALB, RBFOX3, RBM25, RCOR1, REN, REXO1, RFX1, RMC1, RNF111, RNF145, RNF20, RPL30, RPRD2, SAMD14, SBK2, SDAD1, SELENOV, SHANK1, SIPA1L2, SLC25A22, SLC25A37, SNCG, SPON1, SRCIN1, SSH3, STX1B, STX3, STXBP6, SULT1C4, SYT8, TAF3, TBCD, TEAD3, TENT4A, TFAP2B, TMEM190, TOMM22, TRAF7, TRANK1, TSNARE1, TTC1, UBE2F, VASH1, VGLL4, VIPR2, WFIKKN1, ZNF277, ZNF607, ZNF787
